Gene lists read by software from the paper's tables and supplementary files (Rummagene). Names were converted to human gene symbols, whatever the organism studied; row order is not kept.

Genes (22): CYP2A13, CYP2A6, CYP2B6, CYP2C8, CYP2E1, CYP7A1, UGT1A1, UGT1A10, UGT1A3, UGT1A4, UGT1A5, UGT1A6, UGT1A7, UGT1A9, UGT2A1, UGT2B11, UGT2B15, UGT2B17, UGT2B28, UGT2B4, UGT2B7, UGT8
Column: 41397_2020_147_MOESM3_ESM.docx-0-Gene
Caption: designed to sequence 384 genetic variants in 52 genes related to xenobiotic metabolism (Table **S2**)  Table S2

Paper: PMC7375952
